Paper: PMC5725923
Source: Rummagene, which extracts columns of genes from supplementary tables. Genes are given as human symbols even where the study used another organism, and not in the table's order.

Column: 41232_2017_Article_43.nxml--FGFs
Caption: mammalian FGF family contains 22 members. Some of them are intracellular FGFs (iFGFs), FGFs **1**  List of FGFs and their various functionsFGF1FGF2FGF4FGF5FGF6FGF3FGF7FGF10FGF22FGF9FGF16FGF20FGF8FGF17FGF18FGF11FGF12FGF13FGF14FGF15/19FGF21FGF23
Genes (21): FGF20, FGF14, FGF21, FGF6, FGF8, FGF17, FGF3, FGF22, FGF5, FGF23, FGF4, FGF16, FGF2, FGF7, FGF11, FGF18, FGF1, FGF10, FGF9, FGF13, FGF12
